Gene lists read by software from the paper's tables and supplementary files (Rummagene). Names were converted to human gene symbols, whatever the organism studied; row order is not kept.

Genes (10): ADH1B, ADIPOQ, ADIRF, COL1A2, COL3A1, FABP4, RBP4, SRPX, THRSP, TIMP4
Column: 12864_2017_4167_MOESM1_ESM.docx-0-Gene_Symbol
Caption: the Human Primary Cell Atlas: an adipocyte-specific signature and a keratinocyte-specific signature (Additional file **1**)  Signature genes for adipocytes. (DOCX 14 kb)

Genes (10): DMKN, DSC1, FLG, FLG2, KRT14, KRT2, KRT6A, KRTDAP, SPRR1A, SPRR1B
Column: 12864_2017_4167_MOESM2_ESM.docx-0-Gene_Symbol
Caption: adipocyte-specific signature and a keratinocyte-specific signature (Additional file 1: Table S1 and Additional file **2**)  Signature genes for keratinocytes. (DOCX 13 kb)

Paper: PMC5657101
